Gene lists read by software from the paper's tables and supplementary files (Rummagene). Names were converted to human gene symbols, whatever the organism studied; row order is not kept.

Genes (7): ATF4, ATF6, CREB3L1, DDIT3, EDEM1, ERN1, HSPA5
Column: cells-14-00831.nxml-Table_2-Studied_UPR_Pathway_Genes

Paper: PMC12154294
